Paper: PMC17822
Gene lists read by software from the paper's tables and supplementary files (Rummagene). Names were converted to human gene symbols, whatever the organism studied; row order is not kept.

Column: ar-2-6-504.nxml--Gene
Caption: chain reaction (PCR) and then their complete sequence was verified by DNA sequencing. Table **1**  Probes used in the multiprobe RPA settemplatePAR1TFPITFEGR1VEGFUPAPAI1GAPDH
Genes (6): GAPDH TF TFPI SERPINE1 EGR1 VEGFA
